Gene lists read by software from the paper's tables and supplementary files (Rummagene). Names were converted to human gene symbols, whatever the organism studied; row order is not kept.

Genes (19): PTGS2, PLA2G2A, SERPINE1, NR1H2, PLA2G7, APCS, IL1B, REST, BDNF, CHRM2, SAA1, IL6, IL1A, CRP, SERPINA3, TNF, SELENOS, AGER, NR1H3
Column: v1.xml-Table_1-Gene_Symbol

Genes (7): PLA2G2A, REST, PBX2, PTGS2, TNF, SAA1, APCS
Column: v1.xml-Table_2-Nearest_Gene

Genes (10): ATF6B, RNF5, PBX2, GPSM3, FKBPL, PPT2, PRRT1, AGPAT1, AGER, EGFL8
Column: v1.xml-Table_3-Gene

Paper: PMC3477600
